Gene lists read by software from the paper's tables and supplementary files (Rummagene). Names were converted to human gene symbols, whatever the organism studied; row order is not kept.

Genes (25): IL7 CCL7 CXCL10 DKK1 MICA THBS2 CXCL1 CXCL8 CCL4 HGF CCL3 IL5 IL10 CXCL2 IL2 IL6 CD274 CCL19 IL4 TEK IL18 CX3CL1 GDF15 VEGFA CCL2
Column: cancers-14-00883.nxml--Variable
Caption: analysis showed that plasma IL-6 and IFNα levels were significant predictors of initial PD (**Table 1**)  Logistic regression analysis of factors related to progressive diseaseCCL2CCL3CCL4CCL7CCL19CX3CL1CXCL1CXCL2CXCL10DKK1Fas LigandFas ReceptorGDF15Granzyme BHGFIFNαIFNγIL1βIL2IL4IL5IL6IL7IL8IL10IL12IL18MICAPD-L1TIE2TNFαTSP2VEGFVEGF-C

Paper: PMC8870238
